Paper: PMC5043525 (part 1 of 4)
Gene lists read by software from the paper's tables and supplementary files (Rummagene). Names were converted to human gene symbols, whatever the organism studied; row order is not kept.

Column: 13059_2016_1062_MOESM14_ESM.xlsx-Platelets_-_Gieger_et_al-Unnamed_3
Genes (57): ABCC4, AK3, AKAP10, ANKDD1A, ANKMY1, ARHGEF3, ARVCF, BAK1, BRD3, BRF1, CABLES1, CARMIL1, CBL, CD226, CDKN2A, CFAP251, DNM3, DOCK8, EHD3, EXOC3L2, EXOC3L4, F2R, FAR2, FEN1, GCKR, GP1BA, GRTP1, HLA-B, HLA-DOA, HSD17B13, IRF1, ITPK1, JMJD1C, KALRN, KIAA0232, KIF1B, MEF2C, MFN2, PDIA5, PLEC, RAD51B, RCL1, RCOR1, RNF145, SATB1, SH2B3, SIRPA, SYN2, TAOK1, THADA, THPO, TMCC2, TPM1, TPM4, TRIM58, WASL, ZFPM2

Column: 13059_2016_1062_MOESM7_ESM.xlsx-Adipocytes-Gene
Genes (492): A2M, AAMDC, ABCA6, ABCA8, ABCA9, ABCC9, ABHD5, ACAA2, ACACB, ACADS, ACADVL, ACKR1, ACKR3, ACO1, ACOT2, ACOX1, ACP5, ACSL1, ACSM5, ACVR1C, ACVRL1, ADAM12, ADAP2, ADCY4, ADGRF5, ADGRL4, ADH1B, ADIPOQ, ADIPOR2, ADIRF, AGPAT2, AGTR1, AHNAK, AKR1C1, AKR1C2, AKR1C3, ALAS1, ALDH2, ANGPTL2, ANGPTL4, ANXA1, AOC3, APLNR, APOC1, APOD, APOE, APOL3, APOL4, APOLD1, AQP1, AQP7, ARHGAP10, ARHGAP31, ARHGDIB, ARHGEF15, ARHGEF6, ASPA, ASPN, BCL6B, BHLHE41, BTNL9, BZW2, C14orf180, C1QA, C1QB, C1QC, C1QTNF5, C1orf162, C2CD2, C3, C6, C7, CA3, CALCRL, CALHM2, CASQ2, CAT, CAV1, CAV2, CAVIN1, CAVIN2, CAVIN3, CCDC80, CCL14, CCL18, CCL19, CCL2, CCL22, CCL23, CCL8, CCN5, CCRL2, CD151, CD163, CD209, CD248, CD300LG, CD34, CD36, CD52, CD59, CD93, CDH5, CDO1, CEBPA, CEBPB, CFD, CHRDL1, CIDEA, CIDEC, CILP, CKM, CLCA2, CLDN5, CLEC1A, CLEC3B, CLIC2, CMA1, CNRIP1, COL10A1, COL14A1, COL15A1, COL3A1, COL4A1, COL4A2, COL5A2, COL6A2, COL6A3, COLEC12, COMP, COX7A1, CPA3, CRY2, CRYAB, CS, CTSC, CTSD, CTSH, CTSK, CTSL, CXCL12, CXCL14, CXCL9, CYB5A, CYP27A1, CYYR1, DAB2, DBI, DCN, DCSTAMP, DENND4C, DEPP1, DGAT2, DHRS3, DIPK2B, DLC1, DNAJC5B, DOCK11, DPT, EBF2, ECH1, ECHDC3, ECHS1, ECM2, ECSCR, EFEMP1, EGR2, EHD4, EIF2B3, EMCN, EMP1, ENG, EPAS1, ERG, ETFA, ETFB, ETFDH, F13A1, FABP5, FAH, FAM162B, FAM241A, FAM89A, FAP, FBLN1, FBLN2, FBN1, FBP1, FCGR2B, FCGRT, FGD5, FHL1, FILIP1L, FLRT2, FLT1, FMO1, FMO2, FMOD, FN1, FOLR2, FOSB, FPR3, FRMD4A, FSTL1, FZD4, G0S2, GALNT15, GATA3, GEM, GGTA1, GHR, GIMAP4, GIMAP6, GJA4, GLT8D2, GM2A, GMFG, GNG11, GPAM, GPD1, GPIHBP1, GPNMB, GPR146, GPR4, GPX3, GPX4, GRK3, GSN, GYG2, HADH, HADHA, HADHB, HEXB, HLX, HNMT, HRC, HSD17B4, HSDL2, HSPA12B, HSPB6, HSPG2, HTRA3, ICAM2, IFNGR1, IGF1, IGFBP4, ITIH5, ITSN1, KANK3, KCNJ8, KDR, KLB, LAMA2, LAMA4, LAMB1, LAMB2, LAPTM5, LDB2, LEP, LGMN, LHFPL2, LHFPL6, LHX6, LILRB5, LIMA1, LIPA, LIPE, LMNA, LPAR6, LPL, LRP1, LRRC32, LRRN4CL, LTBP2, LUM, LVRN, LY96, LYVE1, MAN1A1, MAN2B1, MAOA, MAP1LC3C, MARCO, MB, MCAM, MCOLN1, MDFIC, MEDAG, MEOX1, MEOX2, MFAP4, MFAP5, MGLL, MGP, MGST1, MGST3, MITF, MMD, MMP19, MMP2, MMRN2, MRAP, MRC1, MREG, MS4A4A, MS4A7, MSR1, MTUS1, MUCL1, MXRA5, MYCT1, MYL2, NFIA, NFIB, NID1, NNMT, NOD1, NOTCH4, NOX4, NPR1, NR1H3, NRP1, NTAN1, NUPR1, OLFML2B, OLR1, OSBPL1A, PALMD, PCDH12, PCK1, PCOLCE2, PCSK5, PDE2A, PDGFB, PDGFD, PDGFRL, PDK4, PECAM1, PEX11A, PEX19, PFKFB1, PHLDA3, PHYH, PIP, PLA2G15, PLA2G2A, PLAAT3, PLAC9, PLEKHO2, PLIN1, PLIN2, PLIN4, PLPP1, PLPP3, PLSCR4, PLVAP, PLXND1, PMP22, PNPLA2, PODN, POSTN, PPARG, PPIC, PPP1R1A, PPP2R1B, PPP2R5A, PRAG1, PRCP, PRKAR2B, PROCR, PTGER3, PTGER4, PTPRB, PTPRM, PXDC1, RAB7B, RAMP2, RAMP3, RARRES1, RARRES2, RASAL2, RASGRP3, RASIP1, RBP4, RBP7, REEP5, RERGL, RETSAT, RGCC, RGS5, RHOJ, RHOQ, RIN2, RNASE1, RNASE4, ROBO4, RSPO3, SAA2, SAMM50, SASH1, SCARA5, SCD, SCGB2A2, SCN4A, SCUBE2, SELE, SELENOP, SEMA3G, SEPTIN10, SERPINF1, SERPING1, SFRP2, SGCG, SH3GLB1, SHANK3, SHE, SIGLEC1, SIK2, SLAMF8, SLC15A3, SLC19A2, SLC19A3, SLC25A20, SLC29A1, SLC29A3, SLC38A6, SLC49A3, SLC5A6, SLCO2B1, SLIT3, SORBS1, SOWAHC, SOX18, SPARCL1, SPOCD1, SPRY1, SRPX, SRPX2, ST3GAL1, STAB1, STAT5A, STX12, SVEP1, SVIL, SYNE3, SYNGR2, SYNM, TBC1D8, TBC1D9, TCF7L1, TCHH, TEK, TGFBR2, TGFBR3, THBD, THBS4, THRSP, TIE1, TIMP3, TIMP4, TLR4, TM6SF1, TMBIM1, TMED5, TMEM135, TMEM140, TMEM204, TMEM273, TNMD, TNN, TNNI2, TNS1, TNS2, TNXB, TPSAB1, TPSB2, TRARG1, TREM2, TRPS1, TSPAN4, TWF2, TXNIP, TYROBP, VAT1, VEGFB, VEGFD, VIM, VSIG4, VWF, WNT11, ZCCHC24, ZFYVE26

Column: 13059_2016_1062_MOESM7_ESM.xlsx-Astrocytes-Gene
Genes (477): ABCA1, ABHD1, ACAA2, ACBD7, ACKR3, ACOT2, ACOX2, ACSBG1, ACSF2, ACSS1, ACSS3, ACY1, ADD3, ADGRA3, ADGRG1, ADGRV1, ADHFE1, ADI1, ADORA2B, AGT, AHCYL1, AHCYL2, AIFM3, AK4, AKR1C3, AKR7A2, AKR7A3, AKR7L, ALDH2, ALDH4A1, ALDH6A1, ALDH7A1, ALDH9A1, AMH, AMOT, ANGPTL4, ANKHD1-EIF4EBP3, ANKRD35, APCDD1, APOC1, APOC2, APOE, APOM, AQP4, ARAF, ARHGAP31, ARHGEF12, ARHGEF26, ARSF, ASB3, ASPH, ASRGL1, ATP13A4, ATP1A2, ATP1B2, AXL, BBOX1, BCAN, BCAR3, BDH2, BMP7, BMPR1B, BTBD17, C16orf89, C1R, C1orf54, C3orf70, CA11, CABLES1, CARMIL1, CASP7, CASTOR1, CD302, CD38, CD81, CDC42EP4, CDK2AP2, CHDH, CHRDL1, CHST7, CLDN10, CLU, CNN3, CNTFR, COQ9, CPQ, CRB1, CSGALNACT1, CST3, CST5, CTDSPL, CTNND2, CXCL14, CYBRD1, CYP2J2, CYP4F11, CYP4V2, DAG1, DARS1, DDAH1, DDAH2, DDIT4, DDIT4L, DECR1, DENND2B, DGLUCY, DHTKD1, DIO2, DNPEP, DNPH1, DOCK7, DVL3, DZIP1, EDARADD, EDNRB, EFEMP1, EFEMP2, EGFR, EIF4EBP2, ELOVL2, EMID1, EMX2, ENDOU, ENHO, ENO1, EPB41L5, EPHX1, EPHX2, ERLIN2, ETFDH, ETNPPL, EYA1, EYA2, EZR, F3, FAH, FAM107A, FAM167A, FAM181B, FAM184A, FBLN1, FERMT2, FGD6, FGF2, FGFBP3, FGFR3, FGFRL1, FGGY, FIBIN, FTL, FXYD1, FZD2, FZD8, GABRG1, GAREM2, GASK1B, GATM, GCDH, GDF1, GDPD2, GJA1, GJB2, GJB6, GLDC, GLI2, GLI3, GLUD2, GLUL, GNA12, GNA13, GPAM, GPC5, GPR137B, GPR143, GPR37L1, GPRC5C, GPT2, GRAMD1C, GRAMD2B, GRIN2C, GSTM1, GSTM2, GSTM5, GTF3C5, GTF3C6, HADHA, HADHB, HEPACAM, HEPH, HES5, HIF3A, HPR, HSD17B14, HSD17B6, HSD17B8, HTRA1, HVCN1, ICAM3, IDH2, IFITM2, IL17D, IL17RB, IL33, IMPA2, INPPL1, ITGA6, ITGB4, ITGB5, IZUMO4, JAM2, KANK1, KAT2B, KCNE5, KCNN3, KCTD15, KDM3A, KIF1B, KLF15, KRCC1, LAMB2, LCAT, LDHD, LEPROT, LGALS3, LIMA1, LRIG1, LRP10, LRP3, LRP4, LYN, MAOA, MAP3K5, MAPK4, MAPKAPK3, MASP1, MERTK, METRN, MFGE8, MGLL, MGST1, MLC1, MMD2, MMP28, MRAS, MRO, MSI2, MSRB1, MT1A, MT1B, MT1E, MT1G, MT1H, MT1M, MT1X, MT2A, MT3, MXD4, MXI1, MYO10, MYO6, MYORG, NADK2, NCAN, NDP, NDRG2, NDRG4, NDUFS3, NECTIN2, NEK6, NEU4, NFIA, NHERF1, NINJ1, NKAIN3, NKAIN4, NOTCH2, NQO1, NR1H3, NR2E1, NT5E, NTRK2, NTSR2, NWD1, NXT2, OAF, OLFM2, OPLAH, P2RY1, PALLD, PAMR1, PAPLN, PAQR8, PAX6, PBXIP1, PCDHGA12, PCDHGC3, PDE9A, PDGFC, PDK4, PGAP6, PGM1, PHF21B, PHGDH, PHKA1, PHKG1, PHPT1, PHYHD1, PIK3C2A, PIPOX, PITPNC1, PLA2G5, PLCD1, PLEKHO2, PLIN2, PLIN5, PLOD2, PLPP3, PLSCR4, PLTP, PLXNB1, PLXNB2, PMP2, POFUT3, PON2, PON3, POU2AF3, PPARA, PPM1B, PPP1R16A, PPP1R1B, PPP1R26, PPP1R3C, PPP1R3G, PPP2R5A, PRDX1, PREX2, PRKD3, PRODH, PRPF38A, PRSS35, PSD2, PSMB8, PTAR1, PTGDS, PTGR2, PTN, PTPRZ1, PYGM, RAB13, RAB31, RAB34, RAMP1, RANBP3L, RAPGEF3, RARRES2, RBP1, RFX4, RGCC, RGN, RGR, RGS20, RHBDF1, RHOJ, RHPN2, RIDA, RLBP1, RPL22L1, RPS5, RRP8, RYR3, S100A1, S100A13, S100A16, S1PR1, SALL3, SAT1, SCRG1, SDC4, SDS, SELENBP1, SELENOK, SERP1, SERPINE2, SFXN5, SH3BP2, SLC12A4, SLC13A5, SLC15A2, SLC16A9, SLC18B1, SLC1A2, SLC1A3, SLC25A18, SLC25A20, SLC25A33, SLC25A48, SLC2A10, SLC2A4, SLC39A12, SLC44A2, SLC44A3, SLC4A4, SLC6A1, SLC7A10, SLC7A11, SLCO1C1, SMOX, SNTA1, SOX2, SOX21, SOX6, SOX9, SPARCL1, SPPL2A, SQOR, SREBF1, SRI, SSPN, STK17A, STK17B, STOM, STON2, STOX1, SUCLG2, SULT1C4, SYTL4, TBC1D16, TFCP2L1, TGFB2, TIMP1, TLCD1, TLR4, TMBIM1, TMEM132A, TMEM176A, TMEM176B, TMEM216, TMEM219, TMEM238, TMEM47, TMPRSS5, TMT1A, TNFSF12, TNFSF13, TNIK, TNNT1, TNS3, TOB2, TP53BP2, TPCN1, TRAF3IP2, TRAF4, TRAPPC6A, TRIB2, TRIL, TRIM47, TRIP6, TSC22D4, TSPAN12, TST, TTC23, TTC38, TTLL4, TTPA, TTYH1, TUBB2B, TUFM, TXN2, WIF1, WIPI1, WLS, WNT7B, YAP1, YIF1A, ZFTRAF1, ZFYVE21, ZNRF3

Column: 13059_2016_1062_MOESM7_ESM.xlsx-B_Cells-Gene
Genes (473): ABCB4, ACAP1, ADAM19, ADAMDEC1, ADCK1, AFF3, AICDA, AIM2, ALAS2, ALDH5A1, ALOX12, ALOX5, AP1B1, APBB1IP, APOBEC3C, APOBEC3G, ARAP2, ARHGAP15, ARHGAP17, ARHGAP25, ARHGAP4, ARHGAP45, ARHGAP9, ARHGDIB, ARHGEF1, ARHGEF18, ARPC5L, ATM, ATP2A3, ATP8A1, BACH2, BANK1, BCAS4, BCL11A, BCL2, BCL2A1, BCL7A, BIRC3, BLK, BLNK, BMP2K, BTG1, BTK, BTLA, BTN2A2, CA1, CAMP, CBFA2T3, CCDC69, CCDC88C, CCL19, CCL21, CCL5, CCR3, CCR6, CCR7, CD180, CD22, CD24, CD27, CD37, CD38, CD40, CD48, CD52, CD53, CD69, CD72, CD74, CD79A, CD79B, CD83, CD86, CDC40, CETP, CFP, CHD7, CIAO3, CIITA, CLEC2D, CNR2, CNTRL, COCH, CORO1A, CPNE5, CR2, CRLF3, CSK, CTSH, CXCL13, CXCR4, CXCR5, CYBB, CYBC1, CYFIP2, CYLD, CYRIA, CYTH1, CYTIP, DAPP1, DCK, DCLRE1C, DENND1C, DENND3, DENND4B, DERL3, DGKA, DGKD, DNASE1L3, DOCK10, DOCK2, DOK3, DOT1L, DTX1, DUS2, DUSP2, DUSP22, E2F2, E2F5, EAF2, EBF1, EBI3, EDEM1, EHD1, EHMT1, EIF2AK3, ELANE, ELL3, ENTPD1, EPB42, ERO1B, ETS1, EZR, FAM53B, FCER2, FCGR2B, FCHO1, FCHSD2, FCMR, FCN1, FCRL1, FCRL2, FCRL3, FCRL5, FCRLA, FGD2, FGR, FMNL1, FOXO1, GABPA, GCSAM, GEN1, GGA2, GMFG, GMIP, GNG7, GP1BA, GPR18, GPR65, GPSM3, GRAP, GRK2, GRK6, GTPBP1, GYPA, HCK, HCLS1, HHEX, HIP1R, HLA-DMA, HLA-DMB, HLA-DOA, HLA-DOB, HLA-DPA1, HLA-DPB1, HLA-DQA1, HLA-DQB1, HLA-DRA, HLA-DRB1, HLA-F, HLA-G, HMCES, HMHB1, HPS1, HPS4, HVCN1, ICOSLG, IFI30, IGK, IGLL1, IKZF1, IKZF3, IL10RA, IL12A, IL16, IL18RAP, IL21R, IL2RB, IL2RG, IL4R, INPP5D, IQSEC1, IRAG2, IRF2, IRF4, IRF5, IRF7, IRF8, ISG20, ITGA4, ITGAX, ITGB7, ITPR1, ITSN2, JAK3, JCHAIN, JMJD1C, KCNK12, KDM4B, KIAA0040, KLF2, KLK1, KLRD1, KLRK1, KMO, LAPTM5, LAT2, LBR, LCK, LCN10, LCN6, LCP1, LILRA2, LILRB1, LILRB2, LIMD2, LMO2, LPCAT1, LRCH4, LRRK1, LSP1, LST1, LTA, LTB, LTK, LY86, LY9, LYL1, LYN, MALT1, MAP4K1, MAP4K2, MAPK8IP3, MAST3, MCM5, MDM4, MEF2C, MICAL1, MIF4GD, MILR1, MKNK2, MOB1A, MS4A1, MSH5, MSL3, MTMR1, MTMR14, MYCBP2, MZB1, NAPSA, NCF1, NCF2, NCF4, NCKAP1L, NCOR2, NCR1, NCR3, NEDD9, NEIL1, NFATC1, NFKB1, NFKB2, NFKBIE, NGLY1, NIBAN3, NLRP1, NR3C1, OFD1, ORAI2, P2RX5, P2RY10, P2RY8, PAOX, PARP1, PARP15, PASK, PAX5, PDE4B, PDLIM1, PGLYRP1, PHACTR1, PHF1, PHF11, PIK3AP1, PIK3C2B, PIK3CD, PIK3CG, PIM2, PIP4K2A, PLA2G2D, PLAC8, PLCG2, PLCL2, PLD4, PLEK, PLEKHA2, PLEKHF2, PLEKHO1, PML, PNOC, POLD4, POLM, POU2AF1, POU2F1, POU2F2, POU4F1, PPIL4, PPM1M, PPP1R16B, PPP3CC, PRDM2, PRKCB, PRKD2, PRPSAP2, PSMB10, PSMB9, PTK2B, PTPN18, PTPN6, PTPRC, PTPRCAP, PVRIG, PXK, QRSL1, RAB30, RABEP2, RABGAP1L, RAC2, RALGPS2, RASAL3, RASGRP2, RASGRP3, RASSF2, RASSF5, RB1, RBM38, RCSD1, RFTN1, RFX5, RGS13, RGS14, RGS19, RHBDF2, RHD, RHOH, RIPOR2, RMC1, RUBCN, RUBCNL, RUNX3, S1PR4, SASH3, SCAF4, SELL, SEPTIN1, SEPTIN6, SERPINB9, SETD2, SETX, SH2B2, SH2B3, SH3TC1, SHOC2, SIDT1, SIPA1, SIT1, SKAP2, SLAMF1, SLAMF6, SLC25A53, SLC2A5, SLC4A1, SMAP2, SMC6, SMCHD1, SMIM14, SNN, SNX2, SNX20, SORL1, SP100, SP110, SP140, SPI1, SPIB, SPIC, SRPK3, ST6GAL1, STAG3, STAP1, STAT6, STK10, STK17B, STX7, SWAP70, SYK, SYNE3, TBC1D1, TBC1D10C, TBC1D22A, TBX21, TCF3, TCF4, TCL1A, TCL1B, TERF2, TFEB, THEMIS2, TIFA, TLR1, TLR10, TLR6, TLR7, TMC6, TMEM131L, TMEM156, TMEM243, TNFRSF13B, TNFRSF17, TOP2B, TRABD, TRAF1, TRAF5, TRANK1, TRIM11, TRIM22, TRIM38, TSPAN32, UBA7, UBE2J1, UIMC1, UNC119, UNC93B1, UVRAG, VAMP1, VASP, VAV1, VNN2, VPREB1, VPREB3, WAS, WDFY4, WIPF1, ZBTB32, ZCCHC7, ZFAT, ZFP36L1, ZHX2, ZNF107, ZNF296, ZNF318, ZNF740, ZNF821

Column: 13059_2016_1062_MOESM7_ESM.xlsx-Cardiomyocytes-Gene
Genes (488): ABCA8, ABCC9, ABLIM1, ACADM, ACO2, ACOT11, ACOT13, ACTA1, ACTC1, ACTN2, ADCY6, ADPRHL1, ADRB1, AFG3L2, AIFM1, AKAP3, AKAP6, ALAS1, ALDOC, ALPK3, ANAPC13, ANK1, ANKRD1, APOBEC2, APOO, ARIH2, ARMH3, ART3, ASAH1, ATF7IP2, ATP1A3, ATP2A2, ATP5F1A, ATP5F1B, ATP5F1C, ATP5IF1, ATP5MG, ATP5MJ, ATP5PB, ATP5PF, ATP5PO, AUH, B3GALT2, BCKDHA, BEX4, BMP10, BNIP2, BSG, BZW2, C11orf21, C14orf180, C6, C7, CA14, CACNA1C, CACNB2, CAND2, CASQ2, CASZ1, CCDC69, CD36, CDH19, CDH2, CDIN1, CDK18, CEP83, CEP85, CHCHD10, CHCHD3, CHCHD7, CKM, CKMT2, CLGN, CLIC5, CMC4, COG5, COL21A1, COLEC11, COQ3, COQ5, COQ7, COQ9, CORIN, COX17, COX5A, COX5B, COX6A2, COX6B1, COX7A1, COX7A2, COX7B, CPT2, CRIP2, CRYAB, CRYM, CS, CSDC2, CSRP3, CTNNA1, CTNNAL1, CYC1, CYCS, DAG1, DCUN1D2, DECR1, DELE1, DES, DHRS7C, DLAT, DLD, DMAC2, DMPK, DNAAF3, DNAJC11, DNAJC4, DOK7, DPH6, DPT, DSC1, DSC2, DSG2, DSP, DUS4L, DYNC1LI1, ECH1, ECHDC3, ECI1, EEF1A2, EGLN1, EIF1B, EIF3M, ENG, ENO3, EPHX2, EPS8L1, ERCC1, ESRRA, ETFA, ETFB, ETFDH, EXOG, F8, FABP3, FAM162A, FAM78A, FARS2, FASTKD1, FBN3, FBXO40, FDX1, FGF12, FGF18, FH, FHL2, FHOD3, FOXRED1, FRMD5, FXN, FXYD1, GABRA4, GATA4, GATA6, GATB, GCOM1, GFM1, GHITM, GIN1, GJA1, GJA3, GOT1, GPR22, GPX3, GRK5, HACD1, HADH, HADHB, HAND1, HAND2, HCCS, HEY2, HIF3A, HINT2, HIPK3, HPR, HRC, HSDL2, HSPB2, HSPB3, HSPB7, HYAL1, HYPK, IDH2, IDH3A, IL10RB, IMMT, INPP5A, ISOC1, ISYNA1, ITGA7, ITGB1, ITGB1BP2, IVNS1ABP, JUP, KAT8, KCNA5, KCNE1, KCNH2, KCNIP2, KCNJ4, KCNJ8, KCNK3, KCNMB2, KCNQ1, KLHL24, KLHL3, KLHL7, KLK8, LAMA2, LAMB2, LAPTM4B, LARP7, LCLAT1, LDAF1, LDB3, LDHB, LEPROTL1, LMO7, LPAR3, LPL, LRIF1, LRRC2, LRRC49, LRRFIP2, LTBP4, MAPKAPK2, MAPKAPK3, MASP1, MB, MDH1, MDH2, MDP1, ME2, MEF2A, MEOX1, MFN1, MFN2, MGAT5, MIPEP, MLF1, MLYCD, MMP15, MRAS, MRPL12, MRPL13, MRPL16, MRPL28, MRPL35, MRPL39, MRPL4, MRPL40, MRPL42, MRPL44, MRPL46, MRPS22, MRPS7, MRS2, MTCP1, MTERF3, MTHFD2L, MTIF2, MTUS2, MTX2, MYBPC3, MYH6, MYH7, MYH7B, MYL12A, MYL2, MYL3, MYL4, MYL7, MYL9, MYLK3, MYO18B, MYOM1, MYOM2, MYOM3, MYOZ2, NALF2, NDRG4, NDUFA1, NDUFA10, NDUFA13, NDUFA2, NDUFA3, NDUFA5, NDUFA6, NDUFA7, NDUFA8, NDUFAB1, NDUFAF4, NDUFB1, NDUFB10, NDUFB11, NDUFB3, NDUFB5, NDUFB7, NDUFB8, NDUFC1, NDUFS1, NDUFS2, NDUFS3, NDUFS6, NDUFV1, NDUFV2, NDUFV3, NEBL, NEK7, NFYC, NHLRC2, NIBAN1, NIPSNAP2, NIPSNAP3B, NKIRAS2, NKX2-5, NMRK2, NNT, NOAZFP, NOS3, NPPA, NPPB, NRAP, NRTN, OBSL1, OGDH, OPA1, OPLAH, OXCT1, PAM, PARM1, PCCB, PCGF5, PCOLCE2, PDCD2L, PDE1C, PDE3A, PDE4DIP, PDHA1, PDHB, PDK1, PDK4, PDLIM5, PDZD2, PERP, PEX7, PGAM2, PGAP2, PGAP4, PIP5K1B, PKP2, PLA2G5, PLCL1, PLN, PMPCA, PMPCB, POPDC2, PPARGC1A, PPFIBP1, PPIF, PPP1R12B, PPP1R13B, PPP1R13L, PPP1R3A, PPP2R3B, PRAME, PRKAA2, PRKAG2, PRKAR1A, PTCD3, PTGDS, PTP4A3, PYGB, RAB20, RAB21, RAB3IP, RAI2, RASGEF1A, RASL11B, RBM38, RBPMS, RGS6, RHD, RHOQ, RMDN1, RNF207, ROR1, RPL3L, RRAD, RYR2, S100A1, SCN5A, SCN7A, SDHA, SDHAF3, SDHB, SDHD, SGCA, SGCD, SGCG, SH3BGR, SIRT3, SIRT5, SLC12A7, SLC16A1, SLC16A5, SLC25A11, SLC25A20, SLC25A3, SLC25A30, SLC25A4, SLC27A6, SLC30A9, SLC4A3, SLC5A1, SLC8A1, SLCO3A1, SLK, SLMAP, SMARCD3, SMPX, SMYD1, SMYD2, SNAP23, SORBS1, SORBS2, SOX17, SOX18, STK38L, SUCLG1, SYNDIG1, SYNGR1, SYNPO2L, TBX5, TCAP, TCF21, TECRL, TGM2, TIMM29, TJP1, TKTL1, TLL2, TLN1, TM7SF2, TMLHE, TMOD1, TNNC1, TNNI3K, TNNT1, TNNT2, TNXB, TRAK2, TRPC1, TSPAN12, TSPAN32, TSPAN9, TTN, TUFM, TYRP1, UBA3, UBE2M, UBE3B, UQCC1, UQCR11, UQCRB, UQCRC1, UQCRC2, USP46, VDAC2, VEGFB, VLDLR, VPS8, VWF, WT1, XIRP1, ZC2HC1C, ZFPM2, ZNF106, ZSCAN10

Column: 13059_2016_1062_MOESM7_ESM.xlsx-Chondrocytes-Gene
Genes (479): A2M, ABTB2, ACTC1, ADAMTS2, ADCY2, ADCY4, ADGRF5, ADM2, AEBP1, AGT, AGTR2, ALPL, AMBN, ANGPTL2, ANKH, ANKRD6, ANOS1, ANTXR1, AOC2, AOPEP, APCDD1L, AQP1, ARHGEF1, ARHGEF17, ARSB, ARSJ, ASAP3, ASB16, ASPN, ATP10A, B4GALT7, BAMBI, BARX1, BGN, BLTP3B, BMP1, BMP5, BPIFB1, BST1, BTN2A1, C11orf24, C1GALT1, C1QL1, C1QTNF3, C1QTNF5, C1orf198, C5orf15, CA7, CABP4, CALD1, CALHM2, CALU, CAMKK1, CAPN6, CCDC102B, CCN2, CCN4, CCN6, CCPG1, CD248, CD68, CD99, CDH11, CDH13, CDH19, CDK18, CDK2AP1, CDK7, CEMIP, CHAD, CHADL, CHI3L1, CHI3L2, CHPF, CHRDL2, CHST3, CHSY3, CILP2, CLCN4, CLEC11A, CMKLR1, CMKLR2, CMTM5, CNMD, COL11A1, COL11A2, COL12A1, COL14A1, COL15A1, COL16A1, COL1A1, COL21A1, COL26A1, COL2A1, COL5A1, COL5A3, COL6A3, COL8A1, COL8A2, COL9A1, COL9A2, COL9A3, COLGALT2, COMP, COPZ2, COX7A1, COXFA4L2, CPXM2, CRIP1, CRYAB, CSPG4, CTSD, CTSK, CYP26B1, DAAM2, DACT1, DDR2, DEPP1, DIP2C, DIXDC1, DKK3, DLC1, DLGAP4, DLX5, DMP1, DOK1, DOK5, DUSP1, DYSF, ECM2, ECRG4, EDIL3, EFEMP2, EFS, EHD3, ELN, EMP3, ENG, ENPP1, ENPP2, EPHA3, EPS8, EPYC, EXTL1, FAM110B, FAM114A1, FAP, FAT1, FBXW12, FCHSD2, FGF1, FGFBP2, FGFR1, FGFR2, FKBP10, FKBP9, FMOD, FOS, FOXA3, FOXC1, FOXC2, FOXD1, FRZB, FZD8, FZD9, GADD45B, GALNT1, GALNT18, GCNT1, GDF10, GDF5, GLI1, GLI2, GLS, GMDS, GNB4, GOLGA3, GPC1, GPC6, GPR17, GPR176, GPR21, GPR62, GPSM1, GPX7, GSC, HAAO, HABP4, HAPLN1, HAPLN3, HBA2, HDAC5, HDLBP, HHIPL1, HHIPL2, HIF1A, HMOX1, HOXA10, HOXA9, HOXC10, HOXC6, HSPB2, HSPB7, HTRA1, IBSP, ID3, ID4, IGFBP3, IHO1, IL17B, INHBA, IQSEC1, ISLR, ITGA1, ITGA10, ITGA11, ITGB2, ITGBL1, ITIH6, ITM2A, ITPR2, IVNS1ABP, KAZALD1, KCNS1, KDELR3, KERA, KIAA1755, KIRREL1, KLF2, KLF4, KRTAP1-1, KRTAP1-5, LBH, LDHA, LIMCH1, LMO7, LOXL2, LOXL3, LOXL4, LPAR4, LPO, LRP1, LRRC15, LRRC52, LTBP1, LTV1, LUM, LURAP1, LYZL6, MAB21L2, MAFB, MAGEL2, MALL, MAP1LC3C, MAP3K7CL, MAP7D3, MARVELD1, MATN1, MATN3, MATN4, MBNL1, MCAM, MEDAG, MEF2A, MEGF11, MELTF, MEOX2, MEPE, MFAP3L, MFGE8, MGP, MIA, MMP13, MMP16, MMP9, MRC2, MUC8, MXRA8, MYH3, MYO1D, MYO1E, MYO9B, NACAD, NAP1L3, NCK2, NFATC1, NGF, NHLRC4, NID2, NKX3-2, NOL3, NOTCH3, NPR2, NR4A1, NREP, NRK, NRN1, NUMBL, OGN, OLFML2A, OLFML2B, OMD, OPCML, OR10D3, OR51E1, OXER1, P3H1, P3H2, P3H3, P3H4, P4HA1, P4HA2, P4HA3, PAM, PAPSS1, PAPSS2, PAX1, PCDH12, PCDHGA3, PCDHGC3, PCOLCE, PCOLCE2, PDE1B, PDE4C, PDGFRB, PDLIM2, PDLIM5, PEAK1, PENK, PGF, PHETA2, PHLDB1, PKD1, PKD2, PKDCC, PLAC9, PLAGL1, PLCD1, PLEKHO2, PLOD1, PLOD3, PLPP7, PLPPR4, PLVAP, PLXDC1, PNMA8B, PODNL1, POM121L12, POSTN, PPEF1, PPIC, PPP1R3C, PRDM5, PRELP, PRG4, PRPH, PRR16, PRRX1, PRRX2, PRSS35, PRSS53, PSTPIP1, PTGER1, PTGIS, PTGS2, PTH1R, PTPRD, PYCR1, RAB23, RABGAP1, RAPH1, RARG, RASL12, RAX2, RBP4, RCN3, RGS3, RHOD, RIMBP3, RIN3, RLBP1, RRBP1, RUNX2, S100A1, S100B, SCIN, SCN1A, SCRG1, SCUBE3, SDC2, SEMA3E, SEMA5A, SEPTIN4, SERPINI1, SGCB, SHOX, SHOX2, SIM2, SIX2, SLC12A4, SLC16A3, SLC16A8, SLC22A17, SLC26A2, SLC29A1, SLC35D1, SLC35E1, SLC36A1, SLC39A14, SLIT3, SMAD9, SMOC2, SNAI1, SNAI2, SNORC, SNX22, SOBP, SOD3, SORBS2, SORBS3, SOX5, SOX6, SOX8, SOX9, SPAG9, SPECC1L, SPP1, SRM, STK38L, SULF1, SUSD5, SYDE1, SYN1, TBC1D12, TBX15, TBXA2R, TBXT, TEPSIN, TGFB1, TGFB3, TGFBI, THBS2, THBS3, THY1, TMEM47, TNC, TNFRSF11B, TNFSF11, TNS2, TNS3, TPD52L1, TRAM2, TRO, TRPC4, TRPV2, TRPV4, TTBK1, UBL4B, UBXN2A, UCMA, UGDH, UNC5B, USH1G, VASN, VCAN, VEGFA, VGLL4, VKORC1, VSTM4, WFDC1, WWP2, XYLT1, ZC3H7B, ZDHHC22, ZFHX4, ZFP36, ZNF385C, ZNF385D, ZNF469

Column: 13059_2016_1062_MOESM7_ESM.xlsx-Endothelial_Cells-Gene
Genes (496): A2M, AAMDC, ABCA8, ABCC9, ABLIM1, ACADL, ACE, ACKR1, ACKR3, ACKR5, ACTA2, ACTC1, ACVRL1, ADAMTS1, ADCY4, ADCY6, ADGRA2, ADGRF5, ADGRL2, ADGRL4, ADH1B, AFAP1, AGER, ALPK3, AMOTL2, ANGPT2, ANKRD1, AOC3, APLNR, APOL3, APOLD1, AQP1, ARAP3, ARHGAP24, ARHGAP29, ARHGEF10, ARHGEF15, ARMCX1, ART3, ART4, ASB16, ATP5PF, BCL6B, BDKRB1, BGN, BMP6, BMX, BNC2, C1QTNF5, C1orf115, C1orf54, C7, CA4, CACNA1C, CALCRL, CALD1, CASKIN2, CASQ2, CAV1, CAV2, CAV3, CAVIN1, CAVIN2, CAVIN3, CCDC3, CCL14, CCL2, CCM2L, CCN1, CCN2, CCRL2, CD151, CD200, CD34, CD36, CD59, CD93, CDC42EP2, CDH13, CDH5, CDK17, CFH, CLDN5, CLEC14A, CLEC1A, CLEC3B, CLIC2, CLIC4, CLIC5, CNRIP1, COL13A1, COL15A1, COL1A2, COL3A1, COL4A1, COL4A2, COPZ2, COX7A1, CPXM2, CRHBP, CRIM1, CRIP2, CRTAC1, CRYAB, CSF2RB, CSRNP2, CSRP1, CSRP3, CXCL12, CYP4B1, CYYR1, DAB2, DCHS1, DCN, DDAH1, DEPP1, DES, DIPK2B, DIXDC1, DKK3, DLC1, DNAJB4, DNASE1L1, DOCK4, DOCK6, DOCK9, DPT, ECE1, ECSCR, EDN1, EDNRB, EFEMP1, EFEMP2, EFNB2, EGFL7, EHD2, ELK3, ELN, EMCN, EML1, EMP1, ENG, ENPEP, ENTPD1, EOGT, EPAS1, EPB41L3, EPHB4, ERG, ESM1, EXTL2, F2R, FABP3, FABP4, FAM107A, FAM110D, FAM114A1, FAM124B, FAM171A1, FAT4, FBLN5, FBN1, FBXL7, FCN3, FERMT2, FEZ1, FEZ2, FGD5, FGF1, FHL1, FHL2, FHL5, FILIP1L, FKBP9, FLI1, FLNC, FLT1, FLT4, FMO1, FRY, FSTL1, FXYD1, FZD4, GABARAPL1, GARRE1, GAS6, GASK1B, GATA2, GATA6, GCOM1, GIMAP4, GIMAP6, GIMAP7, GIMAP8, GIPC2, GJA1, GJA4, GNAI2, GNG11, GPIHBP1, GPR4, GPX3, GRB10, GRK5, GUCY1B1, HADHB, HBA2, HEG1, HEY1, HIF3A, HOPX, HRC, HRH1, HSPB2, HSPB6, HSPB7, HSPB8, HSPG2, HTRA1, HYAL1, HYAL2, ICAM1, ICAM2, ID1, IGFBP4, IGFBP7, IL33, IL33R, IL6ST, INPP5A, IRAG1, ITGA5, JAG2, JAM2, JAM3, JCAD, KANK3, KCNJ5, KCNJ8, KCNN2, KCTD12, KDR, KIF1C, KLF2, LAMA2, LAMA4, LAMB1, LAMB2, LAMC1, LDB2, LDB3, LEPR, LHFPL6, LHX6, LIFR, LIMCH1, LIMS2, LIPG, LMCD1, LMO2, LMO7, LPL, LRRC17, LRRC32, LTBP1, LTBP2, LTBP4, LUM, LYVE1, MACF1, MAGI1, MALL, MANSC1, MAP1LC3A, MAP3K11, MAP4, MAPK12, MCAM, MECOM, MEDAG, MEOX1, MEOX2, MFAP4, MFAP5, MFNG, MGLL, MGP, MGST3, MMP2, MMRN1, MMRN2, MPDZ, MRC1, MTUS1, MYBPC3, MYCT1, MYH11, MYH6, MYH7, MYL2, MYL3, MYL9, MYO1C, MYOM1, MYRIP, NDN, NDRG2, NDRG4, NDUFA8, NDUFB8, NES, NFE2L1, NFIB, NHERF2, NID1, NOS3, NOTCH3, NOTCH4, NOX4, NPR2, NR2F2, NRN1, NRP1, NUAK1, OLFML3, PALMD, PAM, PAPSS2, PARM1, PARVA, PCDH1, PCDH12, PCDH17, PDE2A, PDGFB, PDGFRA, PDGFRB, PDK4, PDLIM3, PEA15, PEAK1, PEAR1, PECAM1, PELO, PFKM, PGRMC2, PHACTR2, PHLDB1, PKIA, PKIG, PLA2G4C, PLAC9, PLAT, PLN, PLPP1, PLPP3, PLS3, PLSCR4, PLVAP, PLXNA2, PLXND1, PMP22, PNPLA2, PODXL, POSTN, PPP1R3C, PRCP, PRELP, PRKCH, PROCR, PRR29, PRRG1, PTGDS, PTGIS, PTPRB, PTPRG, PTPRM, PXDC1, PYGM, RAB11FIP5, RAMP2, RAMP3, RAPGEF5, RASIP1, RASL11B, RBMS3, RBPMS, RCAN1, RCAN2, RGS3, RGS4, RGS5, RHOB, RHOBTB1, RHOJ, RIPOR1, RNASE1, ROBO4, RPS6KA2, RRAD, RRAS, RUNX1T1, RYR2, S1PR1, SAMD4A, SASH1, SCARF1, SELE, SELENOW, SELP, SEMA3F, SEMA3G, SEMA6D, SEPTIN4, SERPING1, SERPINH1, SFTPC, SGCB, SH3BP5, SHANK3, SHE, SHROOM4, SLCO2A1, SMAD6, SMTN, SNCAIP, SNRK, SOD3, SORBS1, SORBS2, SOX17, SOX18, SOX7, SPARC, SPARCL1, SPTBN1, SRGN, SRPX, STAB1, STARD8, STX12, SULT1B1, SYNE1, SYNPO, TACC1, TAGLN, TAL1, TAOK2, TCF15, TCF21, TCF4, TCIM, TCN2, TFPI, TGFB1I1, TGFBR2, TGFBR3, TGM2, THBD, THBS1, THSD7A, TIE1, TIMP3, TINAGL1, TJP1, TM4SF1, TM4SF18, TM6SF1, TMEM100, TMEM109, TMEM204, TMEM35A, TMEM47, TMEM88, TNFAIP1, TNFSF18, TNS1, TNS2, TNXB, TP53INP2, TSPAN12, TSPAN18, TSPAN7, TSPAN9, TTC28, TXNRD2, VAMP5, VAT1, VCAM1, VEGFC, VWF, WASF3, WWTR1, ZBTB16, ZEB1, ZFPM2

Column: 13059_2016_1062_MOESM7_ESM.xlsx-Enterocytes-Gene
Genes (473): A1CF, AADAC, ABAT, ABCC2, ABCC6, ABCG2, ABCG5, ABHD6, ACAA1, ACADM, ACADS, ACADSB, ACBD4, ACE, ACE2, ACHE, ACO2, ACOT11, ACOX1, ACP2, ACY3, ADA, ADAMDEC1, ADCY9, ADGRB1, ADGRG7, ADH1A, ADH6, ADTRP, AGPAT2, AGPAT3, AKAP19, AKR1B10, AKR7A3, ALDOB, ALPG, AMN, AMPD1, ANKRD40CL, ANO10, ANPEP, APOA1, APOA4, APOB, APOBEC1, APOC3, ARHGDIG, ARHGEF16, ARL14, ARSF, ASPA, ATG4B, ATP1A1, ATP2B1, ATRN, B3GNT8, BDH2, BEGAIN, BEST4, BST1, BTD, BTNL3, BTNL8, C11orf24, C11orf86, C17orf78, C1QTNF12, C1orf115, C2CD2L, C8G, CACNA1I, CARD10, CBLC, CBR1, CCDC25, CCK, CCL25, CCT8L2, CD160, CD1D, CD209, CD36, CD7, CD79B, CDC14A, CDH15, CDHR2, CDHR5, CDIP1, CDKN2B, CENPO, CERK, CES2, CFAP410, CHGA, CHN2, CHP2, CHRNE, CHST5, CIB2, CIDEB, CIDEC, CLDN15, CLDN23, CLEC10A, COLQ, COQ4, CPNE6, CPO, CPS1, CPTP, CRACD, CRAT, CREB3L3, CROT, CRYBB3, CRYBG2, CTH, CTSE, CYBRD1, CYP27A1, CYP2C18, CYP2C19, CYP2C9, CYP2J2, CYP3A4, CYP3A43, CYP3A7, CYP4F12, DDC, DEFA5, DEFA6, DGAT1, DGKA, DHDH, DHRS11, DMBT1, DNAJB8, DNAJC4, DNASE1, DOK4, DOLPP1, DPP4, EDN2, EDN3, EEIG1, ENPEP, ENTPD5, EPB41L3, EPHX2, ESPN, ESRRA, ETFDH, EVI5L, F10, F11, FABP1, FABP2, FAM151A, FAM53B, FASTK, FKBP1B, FLVCR2, FMO5, FOLH1, FRAT1, FZR1, G6PC1, GABARAPL1, GAL3ST1, GALC, GALT, GAST, GATA4, GATA5, GATM, GBA3, GC, GCNT1, GDPD2, GFER, GGTLC1, GHRH, GIP, GK3, GLRA3, GNA11, GOSR2, GPD1, GPR25, GPT, GREM2, GSTA2, GSTA3, GSTM4, GUCA1B, GUCA2B, HAAO, HADHA, HADHB, HAGH, HAPLN1, HAPLN2, HDHD3, HEBP1, HHLA2, HNF4A, HNF4G, HPGD, HSD17B2, HTATIP2, HTR6, HYI, IL16, IL6R, ITPKA, KAT2B, KAZALD1, KCNH6, KCNJ13, KCNK10, KCNK5, KDM8, KHK, KLHL31, KLKB1, KRT12, KRT83, LCT, LEAP2, LGALS2, LILRB5, LIM2, LMTK1, LPCAT3, LPIN2, LRAT, LRRC66, LRRC75A, LTBP4, LTK, MAF, MAST3, MAST4, MCUR1, MEP1A, MEP1B, MFN2, MGAM, MGAT3, MIA2, MICAL1, MLN, MME, MMP15, MNMIP1, MOGAT2, MS4A8, MST1, MTARC2, MTG1, MTMR10, MTTP, MUC3A, MUC3B, MUC6, MUS81, MXD1, MYO15B, MYO1A, MYO7B, MYRFL, NAA60, NAALADL1, NAGS, NAT2, NCLN, NCOA1, NCOA4, NDUFV1, NELL2, NEU2, NHERF1, NHERF4, NIT1, NPC1L1, NPHS1, NPY, NR0B2, NR1H4, NR1I2, NUDT18, NYX, OAT, OGFOD2, OSBPL7, OSGIN1, OTC, OXCT2, P2RX1, PALS1, PANK3, PAOX, PBLD, PCK1, PCK2, PCYT1A, PCYT2, PDK4, PDLIM2, PDZK1, PEPD, PGC, PGPEP1, PGRMC2, PHLPP2, PI4KB, PKLR, PLA2G12B, PLAAT2, PLCB3, PLCL2, PLLP, PNLIPRP2, POMC, POR, PRDM16, PRKCD, PRKCZ, PRODH, PRR13, PRSS2, PTGDR2, PTK2B, PTPRCAP, PTPRH, RAB17, RAB30, RASSF4, RBKS, RBP2, REG3A, RETSAT, RGN, RHOBTB2, RIOK3, RMDN3, RPS6KA1, RTCB, S100G, SCAPER, SCGN, SCIN, SCN9A, SCT, SCTR, SDF4, SDHA, SEC14L2, SEC24A, SECTM1, SEMA3B, SEMA6A, SEMA6D, SFI1, SFRP5, SI, SIDT2, SLAMF9, SLC10A2, SLC13A2, SLC15A1, SLC17A4, SLC19A1, SLC1A1, SLC22A17, SLC22A4, SLC22A5, SLC23A1, SLC25A20, SLC25A34, SLC25A44, SLC28A1, SLC28A2, SLC2A2, SLC2A5, SLC30A10, SLC30A4, SLC35D2, SLC36A1, SLC37A4, SLC3A1, SLC43A2, SLC46A3, SLC51A, SLC51B, SLC52A1, SLC5A1, SLC5A9, SLC6A19, SLC6A4, SLC7A9, SLC9A1, SMIM24, SMIM5, SMPD3, SNX24, SNX4, SOAT2, SOWAHA, SPATA3, SPIB, SPTLC3, SST, SSTR4, SSUH2, STAB1, SUCLG1, SULT1A1, SULT1A2, SULT1E1, SULT2A1, SULT4A1, TBX10, TBX3, TCF21, TERT, TKFC, TM4SF20, TM4SF5, TM6SF2, TMEM59L, TMPRSS15, TNFRSF14, TNFRSF1A, TNIK, TOM1, TOM1L2, TP53I3, TP73, TPSD1, TPSG1, TRANK1, TREH, TRHDE, TRIM17, TRIM3, TRIM36, TRPV6, TTC38, TUBAL3, UGT2A3, UGT2B28, UNC5C, UNC93A, UPB1, VCX2, VDR, VIPR1, VNN1, VPREB3, VPS9D1, WDR25, XDH, XPNPEP2, ZBTB48, ZBTB7B, ZER1, ZNF358, ZNF366, ZNF688, ZSWIM8, ZZEF1
